Paper: PMC10913236
Gene lists read by software from the paper's tables and supplementary files (Rummagene). Names were converted to human gene symbols, whatever the organism studied; row order is not kept.

Column: 12864_2024_Article_10161.nxml-Table_3-Gene_name
Genes (9): SLC16A9 MYOD1 MYOG PITX3 BHLHE40 ANKRD1 MYF5 ID3 ABRA

Column: 12864_2024_10161_MOESM1_ESM.xlsx-Vehicle-vs-VA_filter_annot-Symbol
Genes (6): ANKRD1 PITX3 SLC16A9 ABRA BHLHE40 SORL1
